Source: Rummagene, which extracts columns of genes from supplementary tables. Genes are given as human symbols even where the study used another organism, and not in the table's order.

Genes (9): H3-3A FTL FTH1 LYZ HMGCS2 CA3 NNMT GSTA4 GLYAT
Column: 41598_2024_Article_70310.nxml-Table_2-Functional_evaluation

Genes (13): ITIH1 H3-3A HMGCS2 FAS ACTB GLUL FMO4 COL6A5 OAS2 NDUFC2 GRK3 LSM2 LYZ
Column: 41598_2024_Article_70310.nxml-Table_3-Functional_evaluation

Genes (6): ITIH1 CA3 FAH COL6A5 KMO RPL13A
Column: 41598_2024_Article_70310.nxml-Table_4-Functional_evaluation

Genes (14): C3 COL5A2 SPP1 ACTG2 ITIH2 FGB AZGP1 FGA PPP1R9A ALB GSN COL1A2 COL1A1 APOC3
Column: 41598_2024_70310_MOESM1_ESM.xlsx-Additional_table_1-Unnamed_5; 41598_2024_70310_MOESM1_ESM.xlsx-Additional_table_3-Unnamed_5

Genes (18): FGA AZGP1 COL1A1 FGB COL5A2 ACTG2 ALB PPP1R9A GSN SPP1 APOC3 PABPC4 ITIH2 LGMN HSPG2 SPP2 COL1A2 C3
Column: 41598_2024_70310_MOESM1_ESM.xlsx-Additional_table_2-Unnamed_5; 41598_2024_70310_MOESM1_ESM.xlsx-Additional_table_4-Unnamed_39

Genes (13): COL5A2 COL1A2 AZGP1 COL1A1 PPP1R9A GSN FGA ALB APOC3 FGB C3 ITIH2 ACTG2
Column: 41598_2024_70310_MOESM1_ESM.xlsx-Additional_table_6-Unnamed_7

Genes (7): ALB SPP2 FGB C3 HSPG2 LGMN PABPC4
Column: 41598_2024_70310_MOESM1_ESM.xlsx-Additional_table_8-Unnamed_5

Genes (17): PPP1R9A GSN LGMN SPP1 FGA ALB PABPC4 FGB ITIH2 COL1A1 ACTG2 AZGP1 APOC3 C3 COL5A2 COL1A2 HSPG2
Column: 41598_2024_70310_MOESM1_ESM.xlsx-Additional_table_10-Unnamed_1

Paper: PMC11339069
